Source: Rummagene, which extracts columns of genes from supplementary tables. Genes are given as human symbols even where the study used another organism, and not in the table's order.

Genes (53): ALOX5, ARHGAP35, BCL2, BCL2L1, CASP3, CCR5, CCR6, CD38, CDC42, CTSB, CTSL, CXCR1, DNTT, F2, F3, FLT3, GSK3B, HSP90AA1, HSPA5, IKBKB, IL2, IL5, ITGA4, ITGAL, MAP3K7, MAPK10, MAPK14, MDM2, NFKBIA, P2RX7, PLAU, PPP1CC, PRKCB, PRKCD, PRKCE, PRKCG, PRKCQ, PTGS1, PTGS2, PTPN11, PTPN6, RAC1, RIPK2, RORC, RUNX1, SRC, STAT1, STAT3, TBXA2R, TLR4, TNF, VAV1, XIAP
Column: pone.0248479.s002.xlsx-Sheet1-Target_Gene_UniProt
Caption: (XLSX)  Click here for additional data file

Paper: PMC8195371
